Paper: PMC9520836
Gene lists read by software from the paper's tables and supplementary files (Rummagene). Names were converted to human gene symbols, whatever the organism studied; row order is not kept.

Column: 12902_2022_1140_MOESM1_ESM.docx-0-Site
Caption: This study was conducted by the Canadian Network for Observational Drug Effect Studies (CNODES) [**1**]  Additional file 1
Genes (5): DKK1, MB, QPCT, SPARC, UCK2
